Paper: PMC7201762
Gene lists read by software from the paper's tables and supplementary files (Rummagene). Names were converted to human gene symbols, whatever the organism studied; row order is not kept.

Column: BMRI2020-2471915.nxml--Gene_symbol
Caption: as signatures because using only their methylation values can achieve the best classification performance. **Table 2**  List of 105 signature methylation probesLIMK1CYP1A1CCHCR1KIAA1143; KIF15AHRRAL672294.1; ZNF692FGFR2FAM83F—CDH20IQGAP2BOCARHGEF33; RP11-173C1.1IGF2BP3LINC00886TEKT3PRDM2LGR6CLEC16ATMEM110; TMEM110-MUSTN1FCRLASYT2STX1BECEL1P1AP000295.9; IL10RB; IL10RB-AS1RP11-486M23.1SP5RNY1P1COL9A3GALEGJA5PTPRN2FOXJ3RP11-20I23.1; TBC1D24CYP1B1; CYP1B1-AS1COL4A2LRRC27PARK7BMPERPTPRJPRRX1FCER2FZR1NTRK2ANKRD45RP11-613M10.9; SHBPEX10SHISA2MEG3RASSF5COL9A1EXOC3; EXOC3-AS1LINC01019RAB11FIP1PRKCEDNAH10CHST2MRPL32; PSMA2KCNN3PACSIN2CPOX; GPR15VEZF1IGFBP7-AS1RP11-351M16.3ELK4; MFSD4BCAT1; RP11-662I13.2PAPLN; RP4-647C14.2SASH1RP4-683L5.1; SLC1A2PXNNAV2ETV6CCDC167FAM135BZNF7AC002454.1; CDK6ECM1; TARS2IL18BP
Genes (52): AHRR, ANKRD45, BMPER, BOC, CCDC167, CCHCR1, CDH20, CHST2, CLEC16A, COL4A2, COL9A1, COL9A3, CYP1A1, DNAH10, ETV6, FAM135B, FCER2, FCRLA, FGFR2, FOXJ3, FZR1, GALE, GJA5, IGF2BP3, IL18BP, IQGAP2, KCNN3, LGR6, LIMK1, LRRC27, NAV2, NTRK2, PACSIN2, PARK7, PEX10, PRDM2, PRKCE, PRRX1, PTPRJ, PTPRN2, PXN, RAB11FIP1, RASSF5, SACK1F, SASH1, SHISA2, SP5, STX1B, SYT2, TEKT3, VEZF1, ZNF7
